Paper: PMC7644787
Gene lists read by software from the paper's tables and supplementary files (Rummagene). Names were converted to human gene symbols, whatever the organism studied; row order is not kept.

Column: fbioe-08-554565.nxml--Gene
Caption: colony-stimulating factor (MCSF), were determined. Primer sequences for each marker can be found in **Table 1**  Primer sequences for qRT-PCTRUNX2SPP1ALPCOL1A1OCNENPP1RANKLOPGMCSF
Genes (8): ENPP1 BGLAP COL1A1 TNFSF11 CSF1 RUNX2 TNFRSF11B SPP1
